Paper: PMC10577562
Gene lists read by software from the paper's tables and supplementary files (Rummagene). Names were converted to human gene symbols, whatever the organism studied; row order is not kept.

Column: ACEL-22-e13949-s002.xlsx-PABNP1_vs_Control_p_0_05_FC_0-Probeset_ID
Caption: Data S2  Click here for additional data file
Genes (297): ACOT9 ACTR3C AKAP1 AKAP5 AKAP8 ALDH9A1 ALG10B ANKRD1 ANKRD26 ANKRD36C ANKRD52 APEX2 ARID4B ARL14EP ARMCX3 ARPC2 ASB14 ATF7IP ATP6V1C1 BARD1 BCL9 BIVM-ERCC5 C5orf24 CACNG8 CARD6 CCDC174 CCDC69 CDC5L CDK19 CDKN2AIP CEBPZ CENPQ CENPS CEP250 CEP85L CEP95 CETN3 CHD1 CHD4 CHML CHST15 CHUK CIRSR CIT CLIP1 CMC1 CPLANE1 CSGALNACT1 CTSB CWC15 DDX27 DDX31 DHX36 DICER1 DNAJB8 DNAJC9 DNTTIP2 DRC3 ECEL1 EIF2S2 EIF3A EIF3I EIF4G3 ELFN1 EMC1 EML4 EPRS1 EPS8 ERCC5 ESCO1 EXOC2 EXOSC9 EZH2 FAM133A FAM177B FAM20B FANCB FANCD2 FAR2 FBXL14 FBXW9 FKBP14 FMO1 GARS1 GBP2 GIGYF2 GKAP1 GLTP GNL3 GOPC GPR137B GRM2 GRTP1 GSTZ1 GTF3C3 H2AC21 H3C7 HOXB5 HPS4 HSD17B11 HSDL1 HSP90AA1 IGSF3 IK IL16 ILF3 IMMT INKA2 IRAK1BP1 IRAK4 ITGB1 JMJD1C JMY KCNB1 KIF21A KIFAP3 KLHL24 KPNA5 KTN1 LGALS3 LGSN LIMCH1 LLPH LMO7 LNPEP LOC105375434 LONRF2 LPAR6 LRP4 LUC7L2 LYRM1 MARCHF1 METTL25B MIGA1 MIPOL1 MITD1 MMAB MRE11 MRPL1 MRPS33 MSANTD2 MTCL1 MTDH MTHFD2 MTIF2 N4BP2 NAA16 NCOA7 NDUFAF2 NF1 NKAP NMT2 NOC3L NOP56 NOTCH3 NPAS2 NR2F1 NRIP1 NSA2 NTNG2 OGA OTUD4 PALS1 PARP1 PDE8A PDS5A PEAK1 PIEZO2 PIGA PLEKHA1 POLG POLR1E POTEF PPARGC1B PPFIA2 PPP1R9A PPP3R1 PRDM6 PROCR PRPF18 PRPF40A PSMA4 PTHLH PTPN12 PTPN13 PTPN2 PTPN4 PWP1 RABGAP1L RASEF RBMS1 REV1 REXO2 RFC1 RFFL RLIG1 RNASEH2B RNASET2 RNF139 RNMT ROCK1 ROCK2 ROR1 RP2 RPS8 RRP1B RSF1 SART3 SBNO1 SCAPER SCLT1 SDAD1 SEC24D SEMA3A SEPTIN10 SERINC5 SFMBT1 SFSWAP SH2B3 SKI SLK SMAD1 SMC2 SMC3 SNW1 SPA17 SPDL1 SPEF2 SPPL2B SPTLC2 SSB SSRP1 SSUH2 ST6GAL2 STAU2 SUCLG1 SUGP2 SUPT16H SUSD5 SVIL SYNCRIP SYNGR1 TAF1 TAF11 TAF7 TARS1 TASOR2 TBCA TENM2 TEX2 TFAM TGS1 THBS1 THOC2 TIMELESS TMC5 TMED5 TMEM107 TMEM181 TMEM68 TMF1 TMTC3 TOPORS TPR TPRG1 TRIM56 TRPC1 TSC1 TTF1 TXLNG UACA UBN1 UFSP2 UGP2 USP36 UTP3 WASHC2C WASHC4 WDR70 WDR75 WDR76 WIPI2 XRN1 YPEL2 ZBTB1 ZBTB18 ZBTB37 ZBTB43 ZCCHC10 ZEB2 ZKSCAN2 ZNF326 ZNF398 ZNF521 ZNF529 ZNF830 ZNFX1
